Paper: PMC12188440
Gene lists read by software from the paper's tables and supplementary files (Rummagene). Names were converted to human gene symbols, whatever the organism studied; row order is not kept.

Column: araf022_suppl_supplementary_materials_1.docx-0-ID
Genes (7): ATP5PF, F10, F2, F5, F7, F9, MAMLD1
